Paper: PMC11172715
Gene lists read by software from the paper's tables and supplementary files (Rummagene). Names were converted to human gene symbols, whatever the organism studied; row order is not kept.

Column: ijms-25-06095.nxml-Table_5-Genes
Genes (6): B2M, BTG2, ENO3, PPP3R1, TNNC2, TPM1
